Paper: PMC11758581
Gene lists read by software from the paper's tables and supplementary files (Rummagene). Names were converted to human gene symbols, whatever the organism studied; row order is not kept.

Column: mmc1.docx-0-Gene_symbol
Genes (5): ANXA5, FLNA, HSP90B1, PARVA, VAMP3

Column: mmc2.xlsx-A_Altered_miR-26a-5p-Supplemental_Table_1_Proteins_altered_by_miR-26a-5p_delivery_to_pLE_cells_identified_by_pSILAC
Genes (330): AARS1, ACADM, ACLY, ACSL4, ACTBL2, ACTN1, ACTN4, ACTR1A, ACTR3, AHCY, ALDH3A2, ALDOA, ANXA2, ANXA5, ANXA8, APOOL, ARCN1, ARHGEF2, ARPC2, ARPC4, ARPC5, ASNS, ATP1A1, ATP2A2, ATP5F1B, ATP5PB, ATP5PD, BCAT1, BZW1, CAD, CALD1, CALR, CAND1, CANX, CAP1, CAPN2, CAPRIN1, CBX3, CCT2, CCT3, CCT4, CCT5, CCT6A, CCT8, CDC37, CFL1, CLIC4, CLTC, CNDP2, COPB1, COPG1, COPS7A, COPZ1, CORO1C, COX4I1, CRYAB, CTNNA1, CTNND1, CTPS1, CTSB, CTSC, CYFIP2, DARS1, DBN1, DCTN2, DDX17, DEK, DENR, DHX15, DLST, DNAJB11, DSP, DYNC1H1, DYNC1I2, EEF1D, EEF1G, EEF2, EHHADH, EIF2S1, EIF2S2, EIF3B, EIF3G, EIF3H, EIF3K, EIF4A1, EIF4G1, EIF4G2, EIF5B, EIF6, ENO1, EPRS1, EPS15L1, EPS8L2, ETF1, FAU, FBL, FERMT1, FH, FKBP8, FLNA, FLNB, FUBP3, G3BP1, GCN1, GDI1, GDI2, GFPT1, GLUD1, GMFB, GNG12, GPI, H1-0, HADHA, HADHB, HK1, HK2, HMGA1, HMGB1, HMGB2, HNRNPA3, HNRNPD, HNRNPK, HNRNPM, HNRNPR, HNRNPU, HSP90AA1, HSP90AB1, HSP90B1, HSPA4, HSPA5, HSPA8, HSPA9, HSPB1, HYOU1, IARS1, IDH2, IMMT, IQGAP1, ITGB1, KARS1, KIF5B, KRT7, KTN1, LAMC2, LAP3, LARS1, LASP1, LDHA, LDHB, LGALS3, LMO7, LRPPRC, LRRC59, LSS, LTA4H, MAGT1, MANF, MAP1B, MAP2K2, MAPK3, MDH2, MT-CO2, MTHFD1, MTPN, MYH14, MYH9, MYO1D, MYOF, NANS, NAP1L1, NAPA, NDRG1, NDUFA13, NDUFA9, NUCLEOLIN, OLA1, OPA1, OTUB1, P4HB, PA2G4, PABPC4, PAPSS1, PARK7, PARVA, PDCD10, PDCD6IP, PDHA1, PDIA3, PDIA4, PDIA6, PFKP, PGAM1, PGD, PGK1, PGM2, PGM3, PGRMC1, PGRMC2, PHB1, PHB2, PHGDH, PITPNB, PKP3, PLEKHG3, PMM2, PPIA, PPIB, PPL, PPP1CB, PPP2R1A, PRDX1, PRDX6, PRMT1, PRPF40A, PRXL2A, PSMA5, PSMA7, PSMB1, PSMC1, PSMC2, PSMC3, PSMC4, PSMC5, PSMD11, PSMD12, PSMD2, PSMD3, PSMD5, PTBP1, PTRH2, PYCR3, PYGL, RAB14, RAC1, RACK1, RAD21, RAD23B, RAN, RBM39, RIDA, RNH1, RPL10, RPL10A, RPL13, RPL13A, RPL17-C18orf32, RPL18, RPL18A, RPL22, RPL23A, RPL24, RPL27, RPL27A, RPL3, RPL34, RPL35, RPL4, RPL5, RPL6, RPL7, RPLP0, RPLP2, RPN1, RPN2, RPS11, RPS12, RPS14, RPS16, RPS18, RPS2, RPS25, RPS3, RPS3A, RPS4X, RPS6, RPS7, RPS9, RPSA, RRAS2, RRBP1, RTCB, RTN4, RUVBL1, SCAMP2, SEC22B, SEC23B, SEC31A, SFPQ, SKP1, SLC25A6, SND1, SPTBN1, SRP54, SRPRB, ST13, STIP1, STRAP, SUCLG2, SYNCRIP, TACSTD2, TALDO1, TCP1, TMED9, TPI1, TPT1, TRA2B, TRAP1, TRIM16, TUBA4A, TUBB, TUFM, TWF1, UBA1, UBE2L3, UPP1, USP5, VAPA, VASP, VAT1, VCL, VCP, VDAC2, VPS35, VPS4B, WARS1, WDR1, YARS1, YBX1, YWHAB, YWHAG

Column: mmc2.xlsx-B_Altered_miR-125b-5p-Supplemental_Table_1_Proteins_altered_by_miR-125b-5p_delivery_to_pLE_cells_identified_by_pSILAC
Genes (220): AARS1, ABCE1, ABHD6, ACTN1, ACTN4, AHCY, AHNAK, AKR1B1, ALDH3A2, ALDOA, ANXA1, ANXA2, ANXA5, ARHGDIA, ARPC3, ASNS, ATP1A1, ATP5F1A, ATP5F1B, ATP5PB, BASP1, BZW2, CALD1, CALR, CANX, CAP1, CAPN2, CAPNS1, CARMIL1, CCT2, CCT4, CCT6A, CCT7, CDC37, CDH1, CKB, CLTC, COPA, COPE, COTL1, COX4I1, CRIP2, CTNNA1, CTSC, CTTN, CYB5R3, CYRIB, DCTN2, DDX17, DDX5, DENR, DHX15, DHX9, DYNC1H1, ECHS1, EEF1A1, EEF1A2, EEF1D, EEF2, EIF2S1, EIF3H, EIF3K, EIF4A1, EIF4A2, EIF4G2, EIF4H, ELAVL1, EPRS1, ESD, ETFB, FKBP11, FKBP1A, FKBP8, FLNA, FLNB, GDI1, GFPT1, GLUD1, GMFB, GPD1L, H2BC11, HK1, HNRNPA2B1, HNRNPA3, HNRNPD, HNRNPU, HSP90AA1, HSP90AB1, HSP90B1, HSPA1B, HSPA4, HSPA8, HSPD1, HYOU1, IDH2, ILF3, IMMT, IQGAP1, ITGB1, KARS1, KRT8, LAMC2, LAP3, LDHA, LDHB, LETM1, LGALS1, LGALS3, LMO7, LONP1, LRRC59, MANF, MAP1B, MAP4, MAPK3, MCU, MDH1, MDH2, ME2, MLEC, MTHFD1, MYH14, MYL6, NANS, NAP1L1, NDUFA13, NDUFAB1, NT5C3A, P4HB, PA2G4, PABPC4, PARK7, PARVA, PCK2, PDAP1, PDHB, PDIA3, PDIA4, PDIA6, PGAM1, PGK1, PGLS, PHGDH, PKM, PLEC, PLS1, PNP, PPL, PPP1CA, PPP1CB, PRDX6, PRKCSH, PRXL2A, PSAP, PSMB2, PSMC5, PSMD5, RAB2A, RAB7A, RAN, RANBP1, RDX, RNPEP, RPL10A, RPL22, RPL27, RPL3, RPL34, RPL35A, RPL5, RPL6, RPL7, RPLP2, RPN1, RPN2, RPS11, RPS12, RPS13, RPS14, RPS16, RPS3, RPS6, RPS7, RPS8, RPS9, RUVBL1, S100A2, SEPTIN8, SERPINB1, SERPINB2, SFXN1, SKP1, SND1, SQOR, SRP54, ST13, STARD10, STIP1, STK24, SWAP70, SYNCRIP, TACSTD2, TALDO1, TKT, TRIM25, TTLL12, TUFM, TXNL1, UBA1, UPP1, USP5, VAMP3, VAT1, VCL, VCP, VDAC2, VPS35, XPO5, YARS1, YWHAE
